Paper: PMC8262336
Source: Rummagene, which extracts columns of genes from supplementary tables. Genes are given as human symbols even where the study used another organism, and not in the table's order.

Column: jciinsight-6-148425-s027.xlsx-Revised-Supplemental_Table_S4_Transcripts_with_expression_most_highly_correlated_with_that_of_ATP2B4_or_ATP2A2
Caption: Supplemental Table 4
Genes (330): AARS1 ABCE1 ABCF2 ADD1 ADGRA2 ADH5 AGBL5 AGL AGO2 AHNAK2 AKAP17A AKT3 ALG2 AMZ2 ANAPC15 ANAPC16 ANKMY2 AP3S1 APRT ARHGAP1 ARHGAP35 ATL1 ATP11A ATP1A1 BANP BCL2L13 BTD BZW1 C14orf132 C1QBP C3orf18 CALM2 CAP2 CAV1 CAVIN1 CBX7 CCDC191 CCDC47 CCDC50 CCDC86 CCDC90B CCNY CCSER2 CFL2 CLPTM1L CLU CNN1 COMMD6 COMMD7 COMMD8 COX7A1 CRYZL1 CTNNBIP1 CYB5D2 DACT3 DBT DCUN1D1 DDX18 DDX21 DDX39A DDX54 DERL2 DES DGCR6L DHX15 DHX36 DIAPH3 DMPK DNAJB11 DNAJB9 DNAJC2 DNAJC21 DNAJC3 DPY19L2 DPYSL3 DSTN DUSP3 EFCAB11 EPM2A ETFRF1 FAM114A1 FAM120AOS FAM149B1 FAM199X FAM204A FAM20C FAM234B FAM43A FAM76A FARSA FBLIM1 FBXL2 FBXO25 FGD6 FLNC FTSJ1 FYCO1 GALNT18 GART GDE1 GJC1 GKAP1 GNL3 GNL3L GTF2H5 H4C5 HACD4 HIBADH HIC2 HNRNPA2B1 HNRNPD HNRNPF HNRNPU HOXA10 HS1BP3 HSD11B1L HSP90AA1 HSP90B1 HSPA5 HSPB2 HYOU1 IAH1 ICA1L IFRD2 ILF2 ILK IMPACT INPP5A INPP5F ISCU ITGA11 ITGB1BP2 JPH2 KANK2 KAT6A KATNAL1 KCNH2 KLC4 KLHDC8B KLHDC9 KRCC1 LARGE1 LDAF1 LEMD3 LGALS1 LMOD1 LSM1 LSM6 LYPLAL1 LYRM9 MAGED2 MAMDC4 MANF MAP1A MBNL1 MDH1 MGST3 MICALL1 MIEF2 MITF MLLT11 MLLT3 MMP28 MOAP1 MOSPD1 MPC2 MRPL40 MRPS5 MSRB3 MTA3 MXRA7 MYBBP1A MYC MYO1C NANS NAT10 NDC1 NDUFS4 NEK11 NELFCD NEXN NFE2L1 NICN1 NOLC1 NPHP1 NPTN NRBP2 NTAN1 NUCLEOLIN NUDT7 NUMA1 NUP188 NUP85 NUS1 NXF1 NXT1 OAT OAZ2 OMA1 ORMDL3 OTUD4 OXCT1 PACS2 PAFAH1B1 PAICS PALLD PAPOLA PARN PCDH7 PCP4 PDCD11 PDIA3 PDIA4 PDK2 PDLIM7 PFAS PGM5 PHRF1 PINK1 PLEKHH2 PLXNB1 PNCK POLI PPP1R12B PPP2R3A PPTC7 PRIM2 PRKCA PRKDC PRMT2 PRP4K PRPF19 PRPF8 PRRC2C RAB23 RAB40B RAB4A RABGGTB RBM10 REEP1 REEP2 RMDN1 RNF14 RNF20 RNF38 RRAS RRBP1 RSL1D1 RSPH3 RTL8C RTN2 SCAMP1 SDF2L1 SEC23B SEC24C SEH1L SELENOW SH3BGRL SH3D19 SHISAL1 SLAIN2 SLC30A7 SLC35B1 SLC45A1 SLFN11 SMC1A SNAPC4 SNRPD1 SNTA1 SORBS1 SPACA9 SPEN SPTBN4 SRSF2 SRSF3 SS18L2 SSRP1 STAMBP STAT3 SVIL SYNJ2BP SYNM SYNPO2 TAF1D TBC1D19 TBL3 TCEAL3 TCEAL4 TCEANC2 TENT5B TES THAP8 TIMM8A TMEM129 TMEM14A TMEM170A TMEM200B TMEM201 TMEM245 TMEM47 TMEM59 TMSB4X TOM1L2 TRA2B TRAP1 TRAPPC6A TRIM46 TRPC1 TSPAN2 TTC8 TUBG2 UBE2D3 UBE2H UBL3 UCK2 USP13 UTP4 VARS1 WDR12 XPO5 XRN2 YARS1 YPEL5 ZBTB4 ZCWPW1 ZER1 ZFP90 ZIK1 ZNF449 ZYG11B
